Paper: PMC12322300
Source: Rummagene, which extracts columns of genes from supplementary tables. Genes are given as human symbols even where the study used another organism, and not in the table's order.

Column: 41416_2025_Article_3055.nxml-Table_2-Gene
Genes (23): COL28A1 COL14A1 COL6A5 COL4A2 COL18A1 COL4A1 COL1A2 COL15A1 COL12A1 COL5A2 COL1A1 COL3A1 COL5A3 COL5A1 COL11A1 COL6A2 COL6A3 COL21A1 COL6A6 COL7A1 COL16A1 COL17A1 COL6A1
